Gene lists read by software from the paper's tables and supplementary files (Rummagene). Names were converted to human gene symbols, whatever the organism studied; row order is not kept.

Genes (40): ADORA1, ALPL, ANKH, ANXA2, BGLAP, CDK6, CHI3L1, CREB3L1, CTSK, DHRS3, EGR1, FAM20A, GDF5, GHR, HAS2, HMGA2, HOXA13, ID4, IGF2, IGFBP5, IL6, INSIG1, LTBP3, MEGF8, MRC2, NOCT, NOG, OSR2, PAPPA2, PDK4, PDLIM7, PENK, PLXNB1, RFLNB, SULF2, TNFAIP3, TNFAIP6, TWIST2, UBASH3B, WNT5B
Column: Table3.xlsx-Sheet1-Table_S3_40_DEGs_enriched_in_osteogenic_relevant_GO_terms; Table3.xlsx-Sheet1-Unnamed_1

Paper: PMC12378076
